Gene lists read by software from the paper's tables and supplementary files (Rummagene). Names were converted to human gene symbols, whatever the organism studied; row order is not kept.

Genes (68): ITGB4, ADAMTS13, MMP1, TIMP3, ITGA5, MMP14, COL7A1, MMP11, RPLP0, COL4A2, COL12A1, ECM1, COL5A1, MMP13, CTNNA1, ITGA6, ADAMTS8, MMP15, FN1, CLEC3B, ITGAV, TGFBI, LAMB1, SPARC, COL6A2, PECAM1, ITGB5, LAMB3, SPG7, CD44, COL1A1, CCN2, HPRT1, ITGB2, MMP3, ITGAM, LAMA1, CNTN1, THBS2, ITGB3, MMP7, CTNNB1, CTNND1, ICAM1, COL6A1, MMP8, MMP9, THBS1, ITGB1, TNC, B2M, LAMC1, TIMP1, TIMP2, THBS3, ITGA7, CDH1, GAPDH, VTN, ACTB, NCAM1, ITGA2, ITGA1, ITGA3, COL16A1, MMP2, LAMA2, LAMA3
Column: mbc-32-120-s003.xlsx-adhesion-NAME
Caption: Click here for additional data file

Genes (22): ITGA1, ITGA2, THBS1, ITGAM, ADAMTS8, ITGB3, CCN2, B2M, COL5A1, LAMA3, CDH1, MMP14, COL12A1, MMP9, ECM1, LAMB1, CTNNB1, FN1, ICAM1, TIMP3, ITGA7, COL16A1
Column: mbc-32-120-s003.xlsx-adhesion-significant
Caption: Click here for additional data file

Genes (84): MMP9, ILK, SPP1, DSP, CTNNB1, DESI1, COL1A2, F11R, JAG1, VCAN, HPRT1, KRT14, ZEB1, ITGA5, NODAL, COL5A2, PTP4A1, KRT19, GSK3B, AKT1, ESR1, GEMIN2, MAP1B, TMEM132A, VIM, TGFB1, OCLN, ACTB, GSC, STEAP1, SNAI3, SNAI2, STAT3, SOX10, MMP3, CDH2, SPARC, TCF3, SMAD2, NOTCH1, FN1, GAPDH, WNT11, CAV2, AHNAK, TGFB2, WNT5B, CDH1, SERPINE1, PDGFRB, CALD1, BMP7, PTK2, IGFBP4, FGFBP1, B2M, VPS13A, RGS2, RPLP0, MMP2, FOXC2, RAC1, TSPAN13, MSN, SNAI1, DSC2, EGFR, TIMP1, IL1RN, ITGB1, ITGAV, BMP2, GNG11, NUDT13, FZD7, TGFB3, TMEFF1, KRT7, WNT5A, CAMK2N1, PLEK2, BMP1, ERBB3, MST1R
Column: mbc-32-120-s003.xlsx-emt-NAME
Caption: Click here for additional data file

Genes (24): SNAI3, FN1, PLEK2, FGFBP1, F11R, ZEB1, TMEM132A, ERBB3, WNT11, IGFBP4, CTNNB1, WNT5A, KRT7, DSC2, OCLN, CDH1, MMP9, PDGFRB, WNT5B, CAV2, MAP1B, B2M, STAT3, TSPAN13
Column: mbc-32-120-s003.xlsx-emt-significant
Caption: Click here for additional data file

Genes (80): WNT3A, IL6, DAB2, SOX2, BTRC, CDKN2A, ACTB, FZD7, MMP9, PITX2, TBXT, CCND2, JAG1, NTRK2, FOSL1, HPRT1, MMP7, CCN4, NRP1, CEBPD, B2M, TGFB3, FST, VEGFA, RPLP0, RUNX2, ID2, CDON, EGFR, PLPP3, BMP4, ANGPTL4, SOX9, LRP1, FGF7, CUBN, CCN2, SIX1, EGR1, PTCH1, EFNB1, NANOG, LEF1, CCND1, WNT5A, CDH1, PLAUR, ANTXR1, MYC, IGF2, MET, PPARD, ABCB1, WNT9A, IRS1, CCN5, MMP2, TCF7L2, CACNA2D3, FGF9, TCF7L1, ETS2, IGF1, BIRC5, AXIN2, AHR, PTGS2, TLE1, TCF7, GDF5, GAPDH, DKK1, FN1, FGF20, NRCAM, CD44, BGLAP, PDGFRA, SMO, KLF5
Column: mbc-32-120-s003.xlsx-wnt-Unnamed_0
Caption: Click here for additional data file

Genes (27): DAB2, KLF5, EGR1, CCND1, LEF1, FN1, PTCH1, BMP4, CEBPD, CCND2, WNT5A, ID2, RUNX2, SMO, B2M, ANGPTL4, MET, LRP1, PLAUR, AXIN2, MMP9, FGF20, CDH1, PPARD, EFNB1, NTRK2, CCN2
Column: mbc-32-120-s003.xlsx-wnt-significant
Caption: Click here for additional data file

Genes (1584): THBS1, ARHGAP32, HLA-DRB1, WDR37, MAGED2, IGDCC4, TFAP2C, BCL2L15, RAPGEFL1, YPEL1, ESPN, EFNA1, KLF14, MIA, H2AC20, NSG1, PELI2, ARHGAP29, ST3GAL1, LHX6, TMEM132E, HDAC9, ARMH4, GPSM1, IFIT2, NFKBIA, ZFYVE28, KAT2B, NAT16, OXR1, CCND2, HERC6, TCHH, ZNF20, INHA, SHBG, HSPA6, RAB39B, PALM, PRAG1, RASGEF1C, ZFHX3, PPIL6, ADGRG1, AFAP1, ZDHHC22, SKAP1, LTK, ALOX5AP, EPHA1, TNFAIP1, DAB2, UBXN10, ARL10, KIZ, CHST13, HOXB8, DMD, GPR146, EBI3, KRT7, CX3CL1, TNFRSF18, HID1, PLAAT4, SAMD5, TNFRSF11B, CPLX2, ENTPD4, BICDL1, C11orf96, NXPH3, TNFRSF19, PLEKHG4B, ATP2C2, TSPAN13, AMIGO2, CDKN1C, TENM2, PDLIM2, BATF, ADRA2C, AXIN2, ATP8A1, SYT8, SHANK2, ZNF395, CADM4, KRT16, RBPMS, LRG1, ULK4, NHSL1, KANK4, PRRT4, HES6, RGS11, DUSP6, EPHA4, SMO, TIMP3, EVL, CLDN7, GCNT1, FGF18, SUSD3, MREG, ZNF385C, SRPX2, ASIC3, IRF8, CACNG8, P2RX4, KLHDC7A, DENND3, WT1, PCSK5, PDCD1LG2, TUBB4A, HS3ST3A1, STYK1, GRIP2, PNMA2, TMEM45B, COLGALT2, NDRG1, TGFA, VASH2, SLC2A12, FSCN1, KISS1, PHLDA3, CYTH4, FHIP1A, MYBPH, RAI2, BDKRB2, CST9, SMIM1, H4C8, LIMA1, PDGFRL, ACOT11, TMEM141, DCBLD1, NFKBIE, CALCOCO1, SEMA3G, CBS, FOLR1, CCDC136, BCAS3, IFITM2, PARP8, CEBPD, NLK, DLX6, PKIG, VSTM1, SLC9A5, IGDCC3, RFPL4A, ASB4, MC1R, DNAI3, H2AC8, NDUFB8, NT5E, SLC24A5, SLC44A5, IFIH1, TNFAIP3, ICAM1, H2AC18, GPR173, KCND3, IL23A, RELB, RND2, PARD6B, ZXDA, TNFRSF8, FZD5, MAOB, SLC5A1, CDC42EP4, EXT1, CNPY4, CLU, ATP2A3, CREB5, DSC2, NPAS2, SH3BGR, DSTN, PROC, H2AC13, TMEM191B, LPCAT3, GPRIN1, RIPOR3, ARHGEF10L, APOE, KATNAL2, LEF1, LLGL2, FAM151A, PPFIA4, HS3ST1, GTF2F2, SSBP2, SIGLEC10, TAPBPL, ZG16B, SLC1A5, ZBTB18, TANC2, FGF13, ZNF711, ZC3H6, SCN8A, SPRY1, SLC25A30, TRIM8, NCALD, EPS8L3, ITPRIP, CLIC5, PRRG2, PLEKHG1, NXNL2, CHI3L1, OVOL2, CGN, CD9, CSF3, CA13, IL2RB, ABHD6, ARMCX2, ZNF792, COL27A1, SVEP1, CYP2J2, ACOXL, CYP26B1, PRR15, COL8A2, RASGEF1B, DAPP1, SLCO4A1, BMERB1, ASTN2, IGFL1, HSDL1, ZNF30, ALK, ADORA2A, ZNF763, WTIP, IQGAP2, SSPN, COBL, CCDC28B, RIMBP3C, SRGAP2, CAGE1, CDH23, POU2F2, BMPR1B, SGK1, MARVELD3, PJA1, IRX3, CR2, SKIDA1, VXN, RIMS4, SULT1A1, H2BC18, GCAT, GPRC5B, MAP7, CALB2, ANXA2R, TMT1A, TMEM63A, MAFB, PKP1, RARRES2, SUGCT, SLC25A48, WAS, RGS5, TNS3, SRGAP2B, PAX2, ASB8, MPP4, TMSB15B, MUC1, SPATA12, SMPD1, MMP14, TBC1D8B, RAD51D, WNT8B, KIAA1755, MPP7, NATD1, SAV1, PTPRK, ADAMTSL5, CDH3, CRYGN, ALPG, SACK1B, DCLK1, MON2, MEX3B, PARD3B, AP1M2, MAB21L4, SH3RF3, FAM167A, CXCL10, TMC5, ESRRB, MYO1E, SLC9A7, SLCO2A1, FUT1, TMEM255B, RAMP1, ADGRV1, SERINC2, PLCB1, SERPINB5, KCNMB4, GATA2, RAC2, STARD4, C10orf105, ADPRHL1, OAS3, GAL3ST4, RIPK4, SLC22A4, RIMS3, ADAMTS9, CD4, MX2, KIF1A, CCL2, PLEKHS1, ARHGAP8, GGT7, GALNT10, EPS8L1, ROPN1L, HOXB9, SGPP2, ADAMTSL4, PRKX, GNG7, PRCD, SLC7A7, TMCC2, CHRNA3, GLIS3, SLC7A4, ZBTB7C, GAP43, TC2N, CATSPER1, GPR153, RBP7, SEMA3C, CLMB, GOLT1A, RAB31, C11orf86, RAB26, TRAF1, SPINT1, NLRC5, PDLIM3, XDH, VIL1, FABP3, CSPG4, TRIB2, EPB41L4B, LINGO1, APBA2, ANKRD33B, CREBRF, CRYBG2, COL13A1, NKD2, ACRBP, EGR3, PDGFC, COL5A1, CTNNBIP1, OTUB2, GATA6, OLR1, RHOV, PLEKHO1, KLHDC1, KCTD12, CBLN3, MSX1, MAP2K3, XYLT1, CAV2, ABCC6, ABCD1, CDC42EP5, PACSIN1, MSI2, KCNG1, PDP2, HTRA3, ATP8B2, HIC1, ID1, IGFBP7, CXCL2, NR3C2, ABCA7, ALDH6A1, MRC2, KICS2, BEGAIN, EFNA5, DENND1C, COL26A1, AASS, KIAA1671, FAT1, CA12, CCDC170, PPP1R9A, VASH1, PPM1H, SLC4A4, CMTM3, FXYD6-FXYD2, GRK4, LAMB1, NR4A1, CCL20, NECTIN1, MAP1B, LRCOL1, RNASE1, CCR7, GALC, INHBA, ALG10B, SLC15A3, ADGRL2, TSGA10, FAM135A, RASGRP1, LZTS1, ST14, KLK7, RAD21L1, LIME1, PABIR3, METTL9, PTPRS, KLK5, LPAR5, LAMA3, REPS2, GZMB, LSR, CDK6, ZNF441, FARP1, LARGE1, CLDN4, LRRN4, DOCK8, CTNNB1, TBX3, GOLGA6C, KDF1, TMEM121B, TMEM121, ETV3, IL18R1, H2BC12, IFIT3, IFITM10, HLA-DQB1, PRR5-ARHGAP8, DLX1, ZNF655, MDFI, CSGALNACT1, SLC29A4, VPS35L, TBC1D10C, KMO, RIMBP2, IL22RA1, KCNMA1, ADORA2B, PRRX1, CKMT1A, PRR18, EHD1, GCNA, SNAI3, PPARD, PRXL2A, TG, CAP2, MAGEB6, NUDT4, ZCCHC18, FN1, PROCA1, MBNL3, FRY, ACOX2, B3GNT3, OTULINL, H2BC17, PODNL1, CTRL, SALL4, NDP, MYOM3, NFE2, CHST1, DLX4, RHOU, CDC50B, RAPGEF4, UNC5B, PTGES, PDZD2, CITED1, ANKEF1, H2BC11, MROH6, MMP19, CNTLN, ICAM4, PAX5, GBP2, CORO2A, ERBB3, ABCA4, EFCAB13, STAT3, CYP4X1, EGR1, CCND1, ECE1, ITGA2, PAX9, NPAS1, KRCC1, C1QL1, IKBKE, OSCAR, PKDCC, PRAC2, KRT23, VPS37D, ALDH3A1, SLC4A8, NUAK1, FAM171A2, HMGCS2, HLA-DQA1, TMEM171, PDP1, AR, DCDC2, NR3C1, FLNC, RBPMS2, CACNA1S, HOXB5, GNS, TTC29, PER1, NECTIN4, SUSD4, HAVCR2, TNFRSF6B, SCN4A, VLDLR, CEACAM1, ERAP1, EBF3, TSPAN7, TOX2, IL17RD, ESRP2, SRGN, NOSTRIN, ELOVL6, ARL4C, TOGARAM2, SLC7A8, COPZ2, IGFBP6, CARD10, COCH, SHROOM4, FNDC5, NOS2, PPHLN1, FEZ1, SEC14L6, EML1, INHBB, PRSS22, SLC48A1, MAN1C1, TMPRSS2, MEI1, FOXP1, APOL6, H2BC5, HOMER2, INAVA, GPRIN2, MAP3K5, MT2A, SLC36A4, SCEL, SLC2A6, CENATAC, NMNAT2, CD69, MTSS1, PARM1, NANOS1, CELF2, GPR55, MMRN2, SPNS3, C1orf115, SIPA1L2, SLC45A3, SAMD12, SHISA4, GRB7, CTSD, WNK4, PBX3, RTP4, FIGNL2, NECAB2, GPR35, PWWP2B, SYT17, DAGLA, LRRC8B, TPM1, LOX, IL10RA, CSF1, TUBB3, KCNS3, CDA, ADAM19, DDIT4, TMEM191C, GCHFR, BOC, PRICKLE2, C3orf18, FOXA2, DPYSL5, DUSP10, CD74, P2RX7, PHYH, COXFA4L3, SLC30A3, OGDHL, CD109, NPTX2, TRPV2, CCN2, SYDE1, THNSL2, AMDHD1, ID2, TLCD2, DKK3, PHACTR3, KDELR3, SLC37A1, MAOA, SYNRG, CPNE9, NT5M, C6orf52, P2RX1, TLCD4, HOXB2, MYO6, PXDN, CEP112, LMTK3, SH2D3A, JAKMIP1, TNFSF15, CLDN1, HS3ST3B1, FA2H, AS3MT, ZNF296, MAST4, MANEA, GALNT16, LGALS3BP, LACC1, ANO9, ZNF596, PSG11, LACTB, NPL, SPRED3, WNT5A, PLEK, FGD4, HTRA1, PLEKHF1, RAPGEF3, IGFBP4, H3C8, TGFBR3, GRIP1, ARID3A, EVPL, TENM3, SVIL, EGFLAM, TRMT9B, FAM221A, TRIM5, MLPH, NRXN2, PLEKHA1, WFDC2, DRAM1, SYCE2, IRF1, SLC25A19, PIP5KL1, APC, RAB9B, AFAP1L1, CCDC88B, RIMKLA, ST6GAL1, UCP2, ADRA1D, TNFAIP2, PTPN22, TMEM117, PLCD1, FOXQ1, FXYD6, PNPLA7, CAPN8, NUDT17, ZNF365, CD164L2, ICOSLG, TSHZ2, VGF, PRSS12, SPOCK2, BIRC3, KRT38, MARCHF3, FRMD4B, DHX58, ZNF862, CDH1, PPARG, ETV3L, EDN2, B3GAT1, LRRC55, PROS1, C1orf210, ZNF878, IFI30, C2orf72, GABARAPL1, ERICH5, PLAU, RAB3B, POMK, CACNA1D, ANXA8L1, SLC43A3, N4BP2, CAPN6, SPN, OCLN, GBP4, GAREM1, ACTL8, FGF20, SOX1, GPR63, CORO1A, CXCR6, MYRF, RASSF10, LARGE2, CHAC1, MYOF, H2AC17, PSD3, TCEA3, ANK3, CASP1, DIO3, DPYSL4, NELL2, RGS9, MX1, RASGRF2, LMF1, WIPF3, STOML1, WNT5B, FNDC10, KSR1, NIPAL1, GSTM4, MYBPC2, PRODH, KIF17, WNT7B, ROR1, TMEM98, SP140L, ZNF442, HLA-B, SLC68A1, VWDE, N4BP2L1, NRTN, AGAP2, SLC16A14, TM4SF19, KRT74, FBXO2, NTN4, NFIA, APBA1, THEMIS2, SEMA3B, MAN1A1, FZD8, FAM184A, CHRD, MTARC1, WNT10A, OSTM1, ABAT, CXCL1, SYNPO, ALDH1A3, HEY2, EFNB2, GLI3, ARSD, C6orf141, L3MBTL3, TRIB1, PSG2, DRC10, TSPAN2, CRACDL, PM20D2, CYP1A1, TRNP1, KLK10, CXCL14, CXCR4, REP15, NCOA7, TNS1, DIP2C, ST6GALNAC4, KRT71, H3C4, NFATC4, CIITA, SNPH, ICA1, SELPLG, ARHGAP24, BAIAP2, ARC, KLF4, OAS1, SCNN1A, FADS3, CGREF1, FOXN3, TICAM1, TNFRSF11A, RUNX2, H4C14, KDM7A, CYB5A, CST7, ZC3H12A, BICDL2, FUT2, TMEM150C, MEIS3, ANXA8, ALPL, CERS4, NUDT11, LRATD2, NUAK2, IL7, KCNK1, PCSK9, SPINT2, DUSP5, SLC25A22, PIM1, LYRM9, LHX4, PYROXD2, MOB3A, MYO3B, SNCG, PATJ, CDRT4, BMP4, ULBP1, ADAMTS7, BBS4, CAMK1, SP110, FCGRT, MOSPD1, ULK2, HSPB8, H4C16, SCARA3, LAD1, MELTF, CD72, HBA1, HPGD, EPB41L1, TMT1B, CLCN2, VSIR, RAB42, DSG2, JPH2, NUDT4B, ROBO4, PMP22, ID3, MMP17, RADX, MRAS, BTN3A1, ABLIM3, HOGA1, FOXF2, KANK1, ZNF486, CARD11, RPS6KA2, VEPH1, TMEM132A, STC2, RHEBL1, KIF26B, ELF3, FAT2, FXYD3, SYPL2, CD24, TNFSF10, GDF1, NTM, POU6F1, ZC3H12C, PDE5A, ADRB2, SLC17A7, TTPA, IFIT1, PLEKHG6, STON2, ZNF165, PDGFA, CLSTN2, CDC42BPA, SLC24A1, SLC40A1, LIPG, UROC1, SYTL3, MEFV, PDE4D, RIMBP3B, IL7R, C6orf132, MUC16, CD8A, SLC39A8, FLVCR2, EPB41L4A, DUSP15, SULT2B1, TIFA, H2AC6, GPRC5A, PDZD4, CD274, BTN3A3, CXCL16, USH1C, CXCL6, C15orf62, SORCS2, EDAR, MAPT, SYTL2, KCNJ10, MANSC4, CNTNAP2, TNFSF14, ATP9A, C3, APOL3, RHBDF2, MAST1, MET, ZNF433, REEP1, TLE4, SLC44A3, JUP, PIP5K1B, HOXD8, AREG, SLIT1, CTSS, MYCN, SERPINA1, HBEGF, TMPRSS5, MAP6, GALNT3, TMEM54, P3H2, SLC2A3, CEBPB, NKD1, PLCL2, FAM78A, KL, HOOK1, ST3GAL5, INKA2, ARB2A, AMOTL1, SULF2, ITGB6, PTGS1, RASL11B, PAN2, SMAD4, RUBCNL, PIK3AP1, PSG5, TMEM221, SALL2, CYS1, ELFN2, PERP, DES, CDS1, NOXO1, ERMP1, GPD1, HOXB3, BDNF, PLAAT1, RTN1, ARHGEF28, SEPTIN4, TFCP2L1, BAMBI, PHF11, RHBDL3, PMEPA1, APLN, SEC14L4, H2AC7, LAT2, P2RX6, DHDH, ZCRB1, NIPAL4, LRIG1, SCML1, OAS2, H2BC21, H1-2, TH, LRP1, KRT80, ZCCHC24, GJA5, IFI6, SDK1, NKPD1, DEFB1, ADAMTS8, ADGRG6, SLC6A20, ZCCHC12, GFI1, HES7, TNNC1, CITED4, FGFBP1, SOX4, BCL11B, HPSE, SEMA5A, GALNT7, GAL3ST2, SLC2A10, KRT6C, SP5, F3, MGAT4A, SLC26A4, COX6B2, SMAD6, MAPK15, ADAP1, TLL2, HAS2, ITGB3, PLXND1, ATRNL1, FZD9, RORC, IL15, GNAL, LYST, ALOXE3, NYNRIN, ATP12A, MARK1, ITPKA, NFKBIZ, C1QTNF1, LRRC37A3, TLR2, DNER, F11R, VIPR1, PKP3, PTAFR, GRID1, SNORC, CACNG6, HBA2, LGALS9, CHRNB4, PTPN7, PRKAR2B, APOBEC3G, RAB3D, ILDR1, CPXM1, NEDD4L, POU3F1, BCL2, ACVR1C, SOD2, TSPAN15, PTH1R, SP9, ESAM, MYH7B, CADPS2, TMEM125, CPA4, FRMD3, CCM2L, VWA2, ARHGAP40, SATB1, NKX3-2, PLEK2, GJB6, ENAH, ZXDB, TMEM238, ADIRF, DLX3, LTBP2, NCMAP, KLF12, ITGAM, SYNE3, NTF3, DGKG, SMC1B, CPE, ITGA1, ZSCAN30, MACC1, DYNC1I1, AK5, NKAIN1, DHRS3, WNT11, RNF43, PLCE1, PSMG4, KLF15, TTC39A, APBB1, FNDC4, MSRB3, PSMB10, RNF144B, CREB3L2, PTPRU, SLC67A1, TJP3, KLF3, FOXD1, INCA1, SLC22A17, SPMIP4, ZNF69, RBP1, DNM1, EPPK1, ZNF117, ERRFI1, DNAH5, IGFL4, KCNJ4, MECOM, NR2F1, BTN3A2, SERPINE2, LYPD3, MATN3, REEP2, CRB3, CITED2, RLBP1, ZNF185, RGS10, FAM20C, FBLN1, IRF5, PPFIBP1, NSMF, HOOK2, CBARP, C1orf116, PAPSS2, CAV1, PRF1, DDX60, TMEM169, CERS1, ADAMTS15, SYNGR4, CYP27A1, COL16A1, IFNGR2, STPG3, NEXN, TMEM106B, DLL1, APLP1, PLLP, SLC12A7, ESM1, OR2B6, ERO1A, MCTP2, SLC44A2, NRGN, ACSL6, NEDD9, IGSF9B, GCNT4, CTSB, PADI2, SYNGR2, THSD4, PRAME, MATN2, PSG1, MGLL, H4C15, AKR1E2, NFKB2, KLF5, ZFPM2, AP3B2, PADI1, PDE2A, GRK3, EPS8, FRAT1, PTCH1, MTARC2, TNFRSF9, ADGRG5, C10orf95, CLHC1, SMAD7, F2RL1, XPC, PPP1R3F, B2M, LIMCH1, DNAJB5, BSPRY, PLEKHB1, CTH, ASB2, TNIP1, SDCBP2, ARHGEF25, AZGP1, SNAP25, SRRM3, GJB3, ITGA7, TPK1, AFF3, ZNF681, GPRASP2, ZNF385A, CYGB, SPON1, ZEB1, TGM4, PGAP2, CRB2, SUSD2, PLAUR, KRT15, EPSTI1, NFE2L3, OPRL1, MYZAP, DENND2A, DNMT3A, ANGPTL4, TMEM204, IL10, SV2A, COLEC11, MEGF10, ENTREP1, TGFB1I1, DBN1, HSH2D, CD70, NLRP3, KLK1, SAMD9L, DLL4, HSD17B2, SLC5A3, PRMT2IP, SDR16C5, GFPT2, MB, ARTN, TMEM45A, SLC18B1, SOWAHB, CKMT2, GPR158, CDK14, MTUS1, MYO5A, KCNK6, FAM169A, FBLN7, PARP14, TMEM40, LCN10, ABHD1, SHANK1, UTS2B, RIMBP3, LRRC75B, ADGRG2, LMO2, USP43, FHL1, CARMIL3, SDC4, DTX4, DNM3, SLC4A3, RTN4RL2, PALM3, NFAM1, F10, RHOB, MYL9, EPCAM, CABP7, HLA-DRB3, CCT6B, IL16, SEMA7A, GPR160, TINCR, GMFG, CASP7, LIG3, TMEM65, COL12A1, GYG2, CXCL3, DPYD, SPAG1, SOX8, ZFP36L2, EXOC3L4, HLA-C, ENPP5, RNF144A, TBC1D30, SLC2A14, FOS, KCNJ14, GRIK4, ZNF853, KCNAB3, C5, SHF, RAPH1, ATL1, STXBP6, OASL, PRRG4, GARRE1, SLC1A3, IGFL2, LAMC2, IRF6, MYO18A, FAM131C, MYO1D, B4GALNT1, TSNARE1, BAHCC1, NAB2, FHL2, NEBL, COX7B2, LCP1, EFNB1, SYNGR1, NEURL1, DSTYK, EFHD2, MUC2, ARHGDIB, ECM1, ATP8B1, ALPK1, CD83, ERAP2, FBXL16, PIWIL1, PDGFRB, CACNG4, FASLG, PPL, BCL3, ADPRH, ZNF704, NOG, ARHGEF16, LYPD6B, FOXJ1, TMEM198, CSRNP2, SNED1, ACTA2, RIGI, NTRK2, GPC2, FHAD1, WFDC3, MISP, CYSRT1, RLN2, KSR2, SPNS2, SLC26A9, GSTM1, LCK, IL17D, TMC4, LMBR1L, SLC16A2, FBXO32, CORO2B, CLDN9, TIAM2, NOXA1, TIGD3, CCDC3, SULT1C2, ZNRF3, LIMS3, DOCK9, KRT39, PHLDB2, SQOR, KLHL35, CARMIL1, CNPY1, MDK, SDC3, AGO4, ELOVL7, IL32, RDH5, NDUFAF8, RYR1, GAMT, RTL5, PTGER2, TSC22D3, H2AC19, KCNE3, LBH, ZNF25, MRPS6, KIF21B, GPER1, SEPTIN3, ASAP3, NOD2, HLA-A, CRTAP, PAK6, CBFA2T3, TMEM86A, MMP9
Column: mbc-32-120-s003.xlsx-Differential_gene_expression-gene_symbol
Caption: Click here for additional data file

Paper: PMC8120691
